Source: Rummagene, which extracts columns of genes from supplementary tables. Genes are given as human symbols even where the study used another organism, and not in the table's order.

Genes (17): CCDC40, CCNO, CFAP74, DNAAF11, DNAAF4, DNAAF6, DNAH5, DRC1, FOXJ1, HYDIN, MNS1, NEK10, ODAD3, RSPH1, RSPH3, RSPH9, STK36
Column: fmolb-12-1641739.nxml-TABLE_1-Gene

Paper: PMC12511765
